Paper: PMC10119107
Gene lists read by software from the paper's tables and supplementary files (Rummagene). Names were converted to human gene symbols, whatever the organism studied; row order is not kept.

Column: 41467_2023_37838_MOESM17_ESM.xlsx-Fig_5e-Unnamed_1
Genes (42): ACSL1, ANAPC13, ATP2A2, ATP5F1B, ATP5ME, ATP5MG, ATP5PO, BSG, CKM, CKMT2, COX4I1, CPT2, CRIP2, CSNK2A1, CTSD, ECH1, ETFA, GLUL, GOT1, GPX4, GSN, HSPB2, LDHA, MPC1, MT-CO1, MYL3, MYL4, NARS1, NDRG2, NDUFA10, NDUFA11, NDUFB8, NDUFS6, NDUFS7, NDUFV1, NDUFV3, PDHB, TCAP, TNNT2, TPM1, TWF2, UQCRC2

Column: 41467_2023_37838_MOESM17_ESM.xlsx-Fig_6d-Unnamed_1
Genes (15): AARS1, CARS1, DARS1, EPRS1, FARSA, FARSB, HARS1, IARS1, KARS1, LARS1, NARS1, RARS1, TARS1, VARS1, WARS1

Column: 41467_2023_37838_MOESM17_ESM.xlsx-Fig_6g-Unnamed_1
Genes (845): AAMDC, AARS1, AARSD1, ABCC9, ABCD3, ABCE1, ABCF1, ABCF2, ABHD5, ACADM, ACADS, ACADVL, ACAP2, ACAT1, ACIN1, ACO2, ACOT13, ACSL1, ACSS1, ACTN1, ACTN2, ACTN4, ACTR2, ACTR3, ADCY9, ADD1, ADD3, ADPRH, ADPRHL1, ADSL, AFDN, AFG1L, AFG3L2, AGO2, AGPAT3, AIFM1, AK1, AKAP1, AKAP12, AKAP13, AKR1E2, AKT1, ALAS1, ALDH1L2, ALDH5A1, ALPK2, ANAPC1, ANKRD1, ANKRD40, AP1G1, AP3D1, AP4S1, API5, APLP2, APOE, APPL1, APPL2, ARCN1, ARFGEF1, ARFGEF2, ARHGAP1, ARHGAP31, ARHGEF12, ARIH1, ARMC1, ARPC2, AS3MT, ASAP2, ASPH, ASPSCR1, ATE1, ATP1A1, ATP1A2, ATP1B1, ATP1B3, ATP2A2, ATP2B1, ATP2B4, ATP5F1A, ATP5F1B, ATP5F1C, ATP5F1E, ATP5IF1, ATP5PB, ATP5PD, ATP5PF, ATP5PO, ATP6V1D, ATRX, BAG3, BAG5, BDH1, BICD2, BIRC6, BLMH, BRCC3, BRI3BP, BSDC1, BSG, C10orf71, C3, C4orf33, C6orf47, CAB39, CACNA1C, CACNB2, CALR, CALU, CAMK1, CAMLG, CAND1, CANX, CAP1, CAPN2, CAPRIN1, CARD19, CASKIN2, CASQ2, CAST, CAVIN1, CAVIN4, CBR1, CCAR1, CCDC124, CCDC47, CCT5, CCT8, CD2AP, CD36, CD93, CDC123, CDC37, CDC42BPB, CDC73, CDH2, CDV3, CELF1, CELSR3, CFL1, CFL2, CHD4, CHID1, CHMP1B, CHMP2A, CHRM2, CHTOP, CISD1, CKAP4, CKM, CKMT2, CLCN7, CLIP1, CLPX, CLTB, CLTC, CNBP, CNOT12, CNST, COL4A1, COL6A1, COL6A2, COMMD1, COPB1, COQ5, COQ7, COQ8A, COQ9, CORO1C, COX20, COX6A2, COX6B1, CPE, CPSF6, CPT1A, CPT1B, CRK, CROT, CRYAB, CSDE1, CSRP1, CSRP3, CTNNA1, CTNNA3, CTPS1, CTSB, CTSD, CUL1, CUL2, CUL3, CYC1, CYTH1, DAAM1, DAG1, DARS1, DARS2, DCAF6, DCTN6, DCUN1D1, DDI2, DDX1, DDX21, DDX3X, DDX3Y, DDX6, DECR1, DEK, DENR, DES, DHRS1, DHRS4, DHX15, DLD, DLG1, DMD, DMPK, DNAJA2, DNAJA4, DNAJB2, DNAJB4, DNAJC2, DNAJC25, DNAJC28, DNAJC3, DNAJC7, DOCK6, DPM1, DRAP1, DSG2, DSP, DST, DSTN, DYNC1H1, DYNC1LI2, ECH1, ECI1, ECPAS, EEA1, EEF1A1, EEF1A2, EEF1G, EEF2, EHBP1, EHHADH, EIF2S1, EIF2S2, EIF3A, EIF3B, EIF3C, EIF3G, EIF3H, EIF4A2, EIF4E3, EIF4G1, EIF4H, EIF5AL1, EIF5B, ELP3, EMC2, EMC7, ENTPD1, EPB41, EPB41L2, EPHA4, EPM2AIP1, EPN3, EPRS1, ERP29, ESD, ETF1, ETFA, EWSR1, EXOC3, EXOC4, EZR, FABP3, FADD, FAHD1, FAM114A1, FBN1, FBXO30, FBXO40, FCHO2, FDX1, FERMT2, FGFR1OP2, FH, FHL2, FHOD3, FKBP3, FKBP4, FKBP8, FLNA, FMO1, FMO2, FN1, FNTA, FRY, FSD2, FUCA2, FUS, FYCO1, G3BP1, G3BP2, GADD45GIP1, GAPVD1, GATAD2B, GBP3, GCDH, GDI2, GDPD1, GFM1, GIMAP4, GJA1, GLG1, GLUL, GMPS, GNL1, GOLGA4, GOT1, GOT2, GPAM, GPC1, GPCPD1, GPI, GRSF1, GSN, GSPT1, GSTM2, GTF2F1, GTF2I, GUCY1B1, HADH, HADHA, HCCS, HDGFL2, HDGFL3, HDLBP, HECTD1, HIBCH, HIP1, HK2, HNRNPA2B1, HNRNPAB, HNRNPCL1, HNRNPD, HNRNPF, HNRNPH1, HNRNPL, HNRNPM, HNRNPU, HNRNPUL1, HNRNPUL2, HOOK3, HOPX, HP1BP3, HSD11B1, HSD17B8, HSP90AB1, HSP90B1, HSPA2, HSPA5, HSPA9, HSPE1, HTATSF1, HUWE1, HYOU1, HYPK, IARS2, IDH2, IDH3G, IGF2R, IL6ST, INSR, IPO5, IQGAP1, ITGA1, ITGA6, ITGB1, ITGB3, ITM2B, ITPR1, IVD, JPH2, KARS1, KHSRP, KIAA1217, KIF1B, KIF1C, KIF21A, KIF2A, KIF3A, KIF5B, KIFBP, KLC4, KLHL41, KPNA3, KPNA4, KPNB1, LAMA2, LAMB1, LAMTOR2, LAMTOR5, LARP1, LARS1, LDB3, LDHA, LDHB, LETM1, LIFR, LIMCH1, LMAN1, LMOD2, LNPEP, LONP1, LONP2, LPL, LRPAP1, LRPPRC, LRRC20, LRRC8A, LSM14B, LSM6, LUZP1, M6PR, MAN2B1, MAP1A, MAP1B, MAP1LC3A, MAP2K4, MAP3K20, MAP3K5, MAPKAPK2, MAT2A, MATR3, MB, MCCC1, MCEE, MDH1, ME1, MESD, MFN1, MFN2, MICAL3, MICOS10, MICOS13, MIEN1, MINDY2, MLYCD, MNDA, MPDZ, MPI, MRC1, MRPL11, MRPL15, MRPL39, MRPL42, MRPL46, MRPL55, MRPS21, MRPS27, MRPS5, MRPS9, MSN, MTDH, MTREX, MYBBP1A, MYH10, MYH14, MYH6, MYH9, MYL12B, MYL6, MYLK3, MYO18A, MYOM1, MYOT, MYOZ2, MYZAP, NACA, NADK2, NAP1L4, NARS1, NCK1, NCKAP1, NDUFA10, NDUFA11, NDUFA13, NDUFA2, NDUFA3, NDUFA6, NDUFA8, NDUFA9, NDUFAF4, NDUFB10, NDUFB11, NDUFB3, NDUFB6, NDUFB8, NDUFB9, NDUFS1, NDUFS2, NDUFV1, NDUFV2, NEDD4, NEK9, NES, NEXN, NFIB, NFKB1, NFKB2, NFS1, NOMO1, NPEPPS, NRAP, NRDC, NRP1, NT5C2, NUB1, NUCB1, NUCB2, NUCLEOLIN, NUDCD3, NUFIP2, NUMA1, OAT, OBSL1, OGA, OMA1, OPTN, OSBP, OSBPL1A, OSBPL8, OSBPL9, OTUD4, OTUD6B, OTUD7B, OXA1L, OXCT1, P4HB, PACSIN2, PAF1, PAFAH1B1, PAFAH1B2, PAK2, PALM, PALM2AKAP2, PAM, PARP3, PATL1, PBDC1, PBXIP1, PCCB, PCMTD1, PCYOX1, PCYT1A, PCYT2, PDE1C, PDE3A, PDHA1, PDHB, PDIA3, PDLIM5, PDSS2, PECAM1, PELP1, PERM1, PEX14, PFDN2, PFDN5, PFKM, PFN1, PGAM2, PHKA1, PHLDB1, PHYH, PIP4K2A, PJA2, PKM, PKN2, PLAA, PLEC, PLS3, PLXNB2, PMPCA, PMPCB, PPIP5K1, PPIP5K2, PPM1F, PPM1G, PPM1K, PPME1, PPP1CB, PPP1R12A, PPP1R12B, PPP1R3A, PPP2R5A, PPP2R5E, PPP4R3A, PPP5C, PPP6R3, PRDX5, PRELP, PREPL, PRKACA, PRKACB, PRKAG1, PRKCSH, PRRC2A, PRRC2C, PRUNE2, PRXL2A, PSIP1, PSMA1, PSMA4, PSMC3, PSMC4, PSMD1, PSMD2, PSME1, PSME4, PSPC1, PSPH, PTCD3, PTGES2, PTGFRN, PTGR2, PTMA, PTPN11, PTPRM, PUF60, PXDN, PYGB, QKI, RAB10, RAB14, RAB21, RAB3GAP1, RABEP1, RABGGTB, RABL6, RAD23B, RALA, RALGAPA1, RALGAPA2, RANBP2, RANGAP1, RAP1A, RAP1B, RARS1, RB1CC1, RBBP7, RBM12, RBM17, RBM20, RBM39, RBPMS, RCN1, RCN3, RDH14, RETREG1, RFTN1, RHEB, RILPL1, RMDN3, RNF14, ROCK1, RPAP3, RPL22, RPL3, RPL30, RPL4, RPS3, RPS4X, RRAS2, RRP1, RTCB, RTN4, RUFY1, RYR2, S100A11, SACM1L, SBDS, SCP2, SDHA, SDHC, SEC11A, SEC16A, SEC31A, SERBP1, SERINC1, SERPINH1, SETD3, SF3A3, SGCB, SH2B1, SH3GLB1, SHANK3, SHC1, SKP1, SLAIN2, SLC16A1, SLC20A2, SLC25A11, SLC25A20, SLC25A3, SLC25A4, SLC2A4, SLFN5, SLK, SLMAP, SMAD2, SMARCC2, SMARCE1, SMC3, SMTN, SMYD1, SMYD5, SNRNP200, SNRNP70, SNRPB2, SOD2, SP3, SPG7, SPTBN1, SQOR, SQSTM1, SRL, SRP54, SRP68, SRRT, ST13, STARD7, STAT3, STBD1, STIM1, STIP1, STK38, STK39, STOML2, STRN, STRN3, STUB1, STX4, SUCLA2, SUPT5H, SWI5, SYNCRIP, SYNGR1, SYNM, SYNPO2, TAGLN, TAOK1, TARDBP, TARS1, TECR, TESC, TF, TFAM, TINAGL1, TJP1, TLN1, TM9SF3, TMED10, TMED4, TMED9, TMEM106B, TMEM263, TMF1, TMOD1, TMUB1, TMX3, TNNI3, TOMM22, TPD52L2, TPI1, TPM1, TPM2, TPR, TRAPPC2L, TRIM25, TRIM54, TRIM72, TRIP10, TRIP12, TRMT10C, TSC22D4, TSLIG3A, TUBA1A, TUBA4A, TUBB, TUBB2A, TXLNB, TXN2, TXNIP, UBA3, UBAP2, UBAP2L, UBE2B, UBE2M, UBE2O, UBE2R2, UBE3A, UBFD1, UBR3, UBXN1, UFL1, UGP2, UNC45B, UQCC1, UQCR10, UQCR11, UQCRC2, UQCRH, UQCRQ, UROD, USP15, USP24, USP25, USP47, USP8, VCL, VCP, VDAC1, VIM, VLDLR, VPS13C, VPS25, VPS26A, VPS26B, VPS4A, WASL, WDR1, WDR26, WIPI1, WNK1, XDH, XPO1, YES1, YME1L1, YWHAB, YWHAE, YWHAG, ZFR, ZNF830, ZNFX1

Column: 41467_2023_37838_MOESM17_ESM.xlsx-Fig_7e-Unnamed_1
Genes (155): ACAA2, ACADM, ACAT1, ACO2, ACOT13, ACTN2, ANKRD1, APOE, APOO, ATP2A2, ATP5F1A, ATP5F1B, ATP5F1C, ATP5F1D, ATP5F1E, ATP5MF, ATP5MG, ATP5MJ, ATP5MK, ATP5PB, ATP5PD, ATP5PF, ATP5PO, B2M, CASQ2, CCN2, CD36, CD81, CFL1, CHCHD2, CKM, CKMT2, CLU, COX4I1, COX6A2, COX6B1, COX6C, COX7A1, COX7A2, COX7C, COXFA4, CRIP2, CRYAB, CS, CSRP3, CST3, DBI, DCN, DECR1, DES, DLST, ECH1, EDF1, EEF1A2, EIF5AL1, ENO3, ETFA, ETFB, FABP3, FABP4, FH, FHL2, GHITM, GLUL, GOT1, GOT2, GPI, GPX3, HADH, HADHA, HADHB, HINT1, HNRNPA2B1, HSDL2, HSP90AB1, HSPB1, HSPB7, IDH2, ITM2B, LDB3, LDHA, LDHB, LGALS1, LPL, MB, MDH1, MDH2, MGST1, MGST3, MPC1, MT-CO1, MT-CO2, MYH6, MYL2, MYL3, MYL7, NAA20, NDRG2, NDUFA10, NDUFA3, NDUFAB1, NDUFB2, NDUFB3, NDUFB6, NDUFC2, NDUFS5, NDUFS7, NME2, NPPA, OAT, OGDH, OXCT1, PDHA1, PDHB, PDK4, PDLIM5, PGAM2, PGK1, PHB1, PKM, PLN, PPIF, PPP1CB, PRDX1, PRDX3, PRKAR1A, PYGM, RPL27, S100A6, SDHA, SDHB, SDHC, SDHD, SLC25A12, SLC25A3, SLC25A4, SLC25A5, SOD2, TCAP, TNNC1, TNNI3, TNNT2, TPI1, TPM1, TRDN, TRIM72, TUBA4A, TXNIP, UGP2, UQCR11, UQCRC1, UQCRC2, UQCRFS1, UQCRQ, VDAC1

Column: 41467_2023_37838_MOESM17_ESM.xlsx-Fig_8b-Unnamed_1
Genes (12): CASQ2, CSRP3, LDB3, MYH6, MYL2, MYL3, MYL4, TCAP, TNNC1, TNNI3, TNNT2, TPM1

Column: 41467_2023_37838_MOESM17_ESM.xlsx-Fig_8d-Unnamed_1
Genes (35): ATP5F1A, ATP5F1B, ATP5F1C, ATP5F1D, ATP5F1E, ATP5ME, ATP5MF, ATP5MG, ATP5MJ, ATP5MK, ATP5PB, ATP5PD, ATP5PF, ATP5PO, COX4I1, COX6A2, COX6B1, COX6C, COX7A2, COX7C, COXFA4, NDUFA10, NDUFA11, NDUFA3, NDUFAB1, NDUFB2, NDUFB3, NDUFB6, NDUFB8, NDUFC2, NDUFS5, NDUFS6, NDUFS7, UQCRC2, UQCRFS1
